Paper: PMC11695736
Gene lists read by software from the paper's tables and supplementary files (Rummagene). Names were converted to human gene symbols, whatever the organism studied; row order is not kept.

Column: 41598_2024_84338_MOESM3_ESM.xlsx-Table_S9-Table_S9_Differentially_expressed_proteins_between_PCOS_patients_and_healthy_control
Genes (1214): A1BG AANAT ABCB4 ABCC4 ABCD3 ABT1 ABTB1 ACADL ACOXL ADAM19 ADAM21 ADAM8 ADAM9 ADAMTSL5 ADAP1 ADGRF4 ADGRG3 ADGRL4 ADGRV1 ADHFE1 ADI1 ADRB1 AFAP1L2 AFF3 AFM AFTPH AGA AGMAT AIF1 AIFM3 AIM2 AIRIM AK7 AKAP3 AKNA ALDH1A1 ALDH3B1 ALPL AMOT AMPD2 AMT ANGPTL1 ANKH ANKRD13D ANKRD6 ANO4 ANO5 AOAH AP1M2 AP1S2 APBB1IP APLP2 APOBR AQP9 ARAP1 ARAP3 ARHGAP19 ARHGAP25 ARHGAP27 ARHGAP30 ARHGAP33 ARHGAP39 ARHGAP9 ARHGDIB ARHGDIG ARHGEF10 ARHGEF10L ARHGEF38 ARHGEF5 ARL6IP4 ARMCX3 ARPC1B ARRB2 ARRDC3 ART5 ASAP2 ASB16 ASGR1 ASH2L ASPDH ASPNAT ASTN1 ATF1 ATG16L2 ATOX1 ATP13A2 ATP1A4 ATP2A3 ATP4A ATP6V0D1 ATP6V1E1 ATP8A2 ATP9A ATXN3L ATXN7L3 AXDND1 B3GNT8 B4GALT5 BAG2 BAP1 BATF2 BBS10 BCL2A1 BCO2 BEND6 BEX5 BICC1 BID BIN2 BKGD BLMH BMF BMPR1B BNIP2 BRCA1 BTBD2 BTK C17orf67 C17orf75 C1QB C1QBP C1orf115 C1orf162 C1orf54 C2 C2CD4A C3AR1 C5AR1 C5orf15 C6orf62 C9orf72 CA4 CA6 CA8 CABLES2 CABS1 CACNA2D4 CALB1 CALCRL CALHM2 CALHM4 CALML4 CAMK1D CAMKK2 CAPN13 CARD16 CARNMT1 CASP8 CASR CATSPERT CBLN1 CBR3 CBR4 CCDC138 CCDC196 CCDC81 CCDC85B CCL18 CCNE2 CCR1 CCR5 CD14 CD163 CD180 CD1D CD27 CD28 CD300LB CD33 CD44 CD48 CD74 CD79A CD82 CD93 CDA CDC14B CDC14C CDC23 CDC25B CDC42BPA CDCP1 CDH1 CDH12 CDK12 CDK19 CDKL5 CEBPD CEBPE CELA3B CEMIP2 CENPQ CEP135 CEP290 CEP57L1 CERK CFAP20DC CFAP263 CFAP97D1 CFL2 CHD8 CHM CHRM3 CHST6 CIDEB CIDEC CLCA4 CLDN1 CLDN12 CLDN14 CLDN16 CLEC2B CLEC5A CLEC7A CLIP2 CMKLR1 CMKLR2 CMTM2 CNKSR3 COBLL1 COG6 COL24A1 COL4A3 COL4A5 COQ3 CORO1A CORO7 COXFA4L3 CPOX CPPED1 CPVL CR1 CREB5 CRIP3 CRY2 CSF2RA CSF3R CTH CTNNBIP1 CTSA CTSH CXCL16 CXCL17 CXCL6 CXCR1 CYB561D1 CYBA CYBB CYP20A1 CYP27A1 CYP2C18 CYP2R1 CYP2S1 CYTH1 CYTH4 CYTIP CYYR1 DAGLA DAPK2 DARS1 DDX19B DECR1 DEF6 DEFB129 DENND2B DENND4B DEPTOR DET1 DGAT2 DGKA DHX8 DIPK2A DLAT DLX4 DNAH14 DNAH5 DNAH8 DNAJB4 DNAL1 DNASE1L2 DNER DNM1 DNTTIP1 DOCK2 DOCK8 DOCK9 DOK3 DOLK DPM1 DPP10 DRAP1 DTNBP1 DTWD2 DUS4L DYNLRB2 DYSF EEA1 EFEMP1 EFHC2 EGFL6 EHBP1L1 EIF1AD ELMOD3 ELOF1 ELOVL6 ELP3 EMB EMP3 ENAH ENHO ENPP2 ENPP3 ENTPD1 EPB41L4B EPM2AIP1 EPYC ERVFRD-1 ETAA1 ETFRF1 ETS2 ETV3 EXD2 EXOC3 EXOC6B FABP5 FAM110A FAM120A FAM162B FAM171B FAM184A FAM20A FAM20C FAM50B FAM78B FAM81A FAR2 FASTKD3 FBXL2 FBXW8 FCAR FCER1G FCGR2A FCGR2B FCGR2C FCN1 FERMT3 FES FGF3 FHDC1 FHOD1 FITM1 FJX1 FKBP11 FKBP8 FLOT2 FMNL1 FMR1NB FOXF1 FOXG1 FOXO4 FPR1 FPR2 FPR3 FRAT1 FRMD1 FTCD FUT1 FUT7 FXYD5 FYB1 FYN GAB2 GAB4 GABBR2 GABRA5 GALNT14 GALNT6 GALNT8 GAPT GARRE1 GAS7 GBP2 GBP4 GBP5 GBX2 GC GET3 GHR GIGYF2 GIN1 GJA3 GJA8 GLIPR2 GLRA3 GLS2 GLT1D1 GMFG GMPR2 GNA15 GNAI2 GNAT1 GNGT1 GON7 GPAM GPAT2 GPHN GPR135 GPR146 GPR158 GPR18 GPR19 GPR25 GPR39 GPR85 GPSM1 GPT2 GPX3 GRHL1 GRIN3A GRK2 GRK7 GRN GRPR GSTM2 GTF3C6 GTPBP4 GULP1 H2BC21 H3C2 H3C3 H3C7 HAL HAMP HAVCR2 HCK HCLS1 HDGFL3 HDIP1 HES4 HHLA2 HK3 HLA-B HLA-DMB HLA-DPA1 HLA-DQB1 HLA-DRA HLA-DRB4 HLA-E HLA-F HLA-G HMCN1 HMOX1 HORMAD1 HOXA1 HOXA3 HOXC5 HPCAL1 HS3ST6 HSD11B1 HSPA5 HTN3 HTR3A HTR3C ICAM1 ICAM4 IFFO2 IFI6 IFITM1 IFITM2 IFITM3 IFNA14 IFNK IFT56 IFT74 IGF2R IGSF9 IL10 IL10RA IL17RA IL18RAP IL1R2 IL1RN IL27 IL2RB IL4R IL6R IMPDH2 INO80C INSM2 INTS5 INTU IPO11 IQUB IRAG2 IRF5 IRF7 IRF9 IRX3 ISG20 ISL2 ITGAD ITGAX ITGB2 ITGB4 ITGB5 ITPR1 ITPRID2 IVNS1ABP IWS1 JAK3 JAKMIP2 JAML JDP2 JSRP1 JUP KBTBD11 KCND1 KCNE3 KCNE5 KCNH2 KCNJ15 KCNS3 KCNT2 KCNV1 KCTD15 KIAA0040 KIAA0408 KIAA1191 KIAA1958 KIF1A KIF21A KIF24 KLF9 KLHDC2 KLHDC7B KLHL15 KLLN KNTC1 KRT23 KRT4 KRT76 KRT79 KRTAP4-5 KYNU LAIR1 LAMP3 LANCL1 LAPTM5 LCMT2 LCP1 LCP2 LCTL LDHC LDHD LDLRAD3 LEMD1 LETM2 LGALS2 LGALS9 LGMN LHFPL3 LIFR LILRA2 LILRA5 LILRA6 LILRB1 LILRB3 LIME1 LIMK2 LIPH LIPT1 LITAF LNX2 LOC728743 LOXL4 LPAR2 LPAR3 LPCAT2 LRG1 LRIG1 LRIG3 LRP4 LRRC31 LRRC61 LSP1 LST1 LXN LYN LYST MAFB MAGEA4 MAGED1 MAGEH1 MAGI2 MAK MAMLD1 MAP1B MAP2 MARCKS MARCO MBD6 MBOAT1 MCC MCM5 MCM7 MCOLN1 MED19 MEGF6 MEIG1 MEOX2 MEPE METTL14 MFNG MFSD1 MGLL MICAL1 MIDN MIER3 MILR1 MINDY2 MINPP1 MIX23 MLKL MLLT3 MMD MMP10 MMP17 MMP9 MOB3A MOGAT1 MOSPD1 MPIG6B MRC1 MRGPRX4 MRPL38 MRPL40 MRPL49 MS4A14 MS4A4A MS4A6A MS4A7 MSN MSX1 MTF1 MTNAP1 MTRES1 MTRF1L MX1 MXD1 MYBPC3 MYH1 MYH4 MYH9 MYLK4 MYO10 MYO16 MYO1G MYOM2 N4BP2 NAA20 NAGK NAIP NAMPT NAP1L3 NAPA NAXD NCALD NCF1 NCF2 NCF4 NCKAP1L NDUFAF4 NECAB2 NEK7 NETO2 NEU4 NEURL3 NEUROD1 NEUROD2 NF1 NFAM1 NFKBID NFKBIE NHERF1 NINJ1 NLK NLRC4 NLRP1 NLRP3 NME5 NOD2 NOP14 NOTUM NPC2 NPLOC4 NPTXR NPY NQO1 NRCAM NRK NUAK1 NUDCD1 NUDT1 NUDT10 NUDT11 NUDT12 NXT1 OAS1 OAS3 OAZ3 OCA2 OCIAD2 OCLN OLFM4 ONECUT2 OR4D2 OR7C1 OR8B2 ORC2 ORM1 OSBPL10 OSBPL7 OSBPL9 OSCP1 OSGIN1 OXR1 OXTR P2RX1 P2RX7 P2RY13 PACSIN1 PADI2 PADI4 PAK5 PANK1 PANK3 PANX1 PAQR3 PARP15 PATE2 PATL2 PAXX PBK PBXIP1 PCDH15 PCDH19 PCDHB14 PCK2 PCSK6 PDC PDE7B PDE8B PDLIM7 PDZRN4 PECAM1 PELP1 PER3 PFKP PGAP2 PGD PGGHG PGR PGS1 PI4KA PIK3AP1 PIK3CD PIK3CG PILRA PIP5K1B PIP5KL1 PIRT PKDREJ PKIB PKN1 PKP2 PLA2G4F PLA2G7 PLBD1 PLCB1 PLCB2 PLCD1 PLCG2 PLCH2 PLEK PLEKHO1 PLSCR2 PLTP PLXNB2 PMAIP1 PMPCB PNLIP PNLIPRP2 PNPLA6 PODXL POGK POGLUT2 POGLUT3 POPDC3 POSTN POU2AF2 POU2F2 POU2F3 POU3F2 PP2D1 PPAT PPCDC PPDPF PPFIA2 PPIL1 PPM1L PPM1M PPP1R15A PPP2CB PPP2R5E PRAM1 PRB1 PRDM14 PREX1 PRICKLE2 PRKAA1 PRKCB PRKCI PRKD2 PRM2 PRND PROK2 PRORP PRPS1L1 PRR16 PRRG1 PRRG4 PRRX1 PRSS16 PSD3 PSG5 PSMB5 PSMD14 PSMD7 PSTK PSTPIP1 PTAFR PTER PTGDR2 PTGER4 PTGFRN PTGIR PTH2 PTPN6 PTPRE PTPRJ PUDP PXN PYCARD PYROXD2 RAB11FIP1 RAB11FIP4 RAB27A RAB3IP RAB42 RAC2 RACGAP1 RALY RASAL2 RASGRP2 RBBP5 RBM3 RBM34 RBM4 RBMS3 RBPJ RCAN1 RCBTB2 RDH11 RDH16 REDIC1 REL RELT RENBP REPS2 RFC3 RFLNB RGS14 RHBDF2 RILPL2 RIN3 RINT1 RIPK3 RIPOR2 RNASE1 RNASE6 RNASET2 RNF144A RNF144B RNF149 RNF175 RNF183 RNF20 RNF4 RNF5 ROGDI RORB RORC RRP15 RUBCNL RUNDC3B S100A11 S100A12 S100A6 S100A9 S100P S1PR4 S1PR5 SAMD9L SAXO1 SBK1 SCCPDH SCD5 SCNN1D SCO2 SCTR SDC2 SDHAF2 SDR42E1 SEC14L2 SEC14L5 SEC24B SELPLG SEMA4D SEMA4G SERP2 SERPINA1 SERPINB5 SETD1B SFN SFRP1 SFTPD SGK2 SGPP1 SH2D3C SH3BGRL3 SH3BP1 SH3BP2 SHC4 SHKBP1 SHROOM2 SIGLEC1 SIGLEC10 SIGLEC5 SIGLEC7 SIGLEC9 SIK1 SIPA1 SIRPG SKA1 SLAIN1 SLAMF8 SLC10A1 SLC10A7 SLC11A1 SLC13A4 SLC16A6 SLC17A7 SLC22A12 SLC22A2 SLC22A31 SLC24A4 SLC25A24 SLC26A8 SLC29A3 SLC2A3 SLC35D3 SLC37A1 SLC38A3 SLC39A14 SLC43A2 SLC44A2 SLC44A3 SLC4A4 SLC6A12 SLC6A20 SLCO2B1 SLFN11 SLITRK1 SLPI SMAP2 SMOC2 SMTNL2 SNAI3 SNX20 SNX7 SOCS6 SORL1 SORT1 SPAG1 SPAM1 SPART SPATA18 SPATA24 SPATA7 SPDYA SPI1 SPICE1 SPINT1 SPIRE2 SPNS2 SPOCK3 SPP2 SPTBN5 SQOR SS18L1 SSBP1 SSH3 ST3GAL5 ST3GAL6 ST6GALNAC2 ST6GALNAC5 STAB1 STARD10 STARD3 STARD8 STAT6 STATH STC1 STING1 STK11IP STK32A STRN3 STX10 STX3 STXBP2 SUSD6 SYK SYNC SYNGR3 SYNJ2 SYNM SYT17 TAC3 TACC3 TACSTD2 TADA2A TAF11 TAF1B TAFA2 TAGLN2 TAMALIN TAPBP TARS1 TAS2R41 TASL TBC1D10C TBC1D24 TBCC TBX21 TBX6 TCEAL2 TCEAL7 TCIRG1 TCL1A TDRD9 TEF TERF2IP TESK1 TEX12 TFB2M TFEC TGFBI THBD THNSL2 TIMM29 TIMM8A TJP3 TLE5 TLR1 TLR4 TLR6 TLX3 TMC4 TMEM106A TMEM125 TMEM132B TMEM140 TMEM150A TMEM150C TMEM156 TMEM163 TMEM176B TMEM200C TMEM45A TMEM63C TMEM65 TMEM71 TNFAIP2 TNFAIP8 TNFRSF10C TNFRSF11A TNFRSF1A TNFSF13 TNFSF13B TNNC1 TNNI2 TNNI3K TOP6BL TOX2 TP53INP2 TPH2 TPST1 TRAM2 TRANK1 TRAPPC1 TREM1 TREM2 TREML2 TRHDE TRIM16 TRIM35 TRIM68 TRMT2B TRPC4AP TRPM6 TSPAN11 TSPAN31 TSPAN33 TSPOAP1 TSTD2 TTC27 TTC32 TTC9 TTLL2 TTLL9 TUBB2A TUBGCP3 TUT1 TWSG1 TXLNG TXNIP TYROBP UBA2 UBA5 UBASH3A UBASH3B UBE2A UBE2M UBR3 UFD1 UMODL1 UNC13B UNC50 UPK3B UPP1 URB1 USP29 USP33 USP46 USP53 USP54 VASN VAV1 VAV3 VCF1 VDR VN1R5 VPS28 VSIG10 VSIR WAS WDCP WDFY3 WDFY4 WFIKKN2 WNT2B WSB1 WWC3 XCL1 XIRP1 XPC XPNPEP1 XPO6 XPO7 ZBP1 ZBTB7C ZC3H12C ZC3H6 ZCCHC2 ZDHHC18 ZDHHC6 ZFP1 ZFP36 ZFP91 ZFP92 ZMAT1 ZNF140 ZNF189 ZNF195 ZNF239 ZNF331 ZNF354C ZNF420 ZNF429 ZNF497 ZNF510 ZNF572 ZNF578 ZNF595 ZNF596 ZNF605 ZNF615 ZNF646 ZNF687 ZNF704 ZNRF2 ZPBP ZW10 ZYX
